Gene lists read by software from the paper's tables and supplementary files (Rummagene). Names were converted to human gene symbols, whatever the organism studied; row order is not kept.

Genes (18): PSME1, PDIA3, COTL1, ILK, ALDH9A1, ARPC2, TPM4, ACTN1, CFL1, ECHS1, WDR1, RAB11A, YWHAZ, PHB1, GAPDH, ENO1, S100A7, FLNA
Column: cn3c00629.nxml--gene
Caption: corresponding to the 20 spots of the signature (Figure 8) were identified by LC-MS/MS. **Table 3**  Identification of Protein SpotsCOTL1TPM4GAPDHCFL1IGKCILKRAB11AENO1PHB1PSME1ECHS1YWHAZARPC2WDR1S100A7PDIA3ALDH9A1FLNAACTN1

Paper: PMC10704560
